Paper: PMC3158829
Source: Rummagene, which extracts columns of genes from supplementary tables. Genes are given as human symbols even where the study used another organism, and not in the table's order.

Column: v1.xml-Table_1-Gene_Name
Genes (7): HRAS MMP12 MMP3 EGFR STAT3 MMP7 MMP10

Column: v1.xml-Table_2-Gene_name
Genes (12): OGG1 RARB DCC PTEN CDKN2B MGMT RASSF1 CDH1 SMAD4 CDKN2A FHIT TP53
